Paper: PMC12143295
Gene lists read by software from the paper's tables and supplementary files (Rummagene). Names were converted to human gene symbols, whatever the organism studied; row order is not kept.

Column: SC-016-D5SC02950C-s001.pdf-0-S3-S7
Genes (13): RPS13 RPS15 RPS16 RPS17 RPS18 RPS19 RPS20 RPS21 RPS23 RPS24 RPS25 RPS26 RPS27
